Source: Rummagene, which extracts columns of genes from supplementary tables. Genes are given as human symbols even where the study used another organism, and not in the table's order.

Genes (7): CACNB2 TRAP1 CWF19L2 NSD1 XPO1 SORCS3 RIMKLB
Column: cm9-137-457-s001.pdf-4-Unnamed_3

Genes (7): SLC7A1 BCAS3 WNT2B CKB SDCCAG8 MECOM THADA
Column: cm9-137-457-s001.pdf-15-Unnamed_3

Genes (10): CMIP FBN2 CREB3L4 SLC4A10 PLCB1 DBH HNRNPA1 ST13 COL4A1 JPH2
Column: cm9-137-457-s001.pdf-18-Unnamed_3

Genes (5): NAA38 SVEP1 HRCT1 INPP5A ZNF423
Column: cm9-137-457-s001.pdf-25-Unnamed_3

Genes (9): CHDH WDR7 FAM13A SHROOM3 EBF2 PAX2 MERTK GRIFIN TBX2
Column: cm9-137-457-s001.pdf-28-PCDH18

Genes (11): HHEX LTBP2 NPNT PHF13 SVEP1 ULK4 PFKFB2 FOXO6 NCOA7 XPR1 WNT2B
Column: cm9-137-457-s001.pdf-31-Unnamed_3

Genes (11): ATP1B1 KDM4B NPW LIMA1 ZFP36L2 KIF5B PACRG CACNB2 RNF130 PARP15 TNS3
Column: cm9-137-457-s001.pdf-35-Unnamed_3

Genes (9): TFCP2L1 RGL3 ARVCF NOX4 HGFAC JMY ADO PRDM16 ADCY9
Column: cm9-137-457-s001.pdf-52-Unnamed_3

Genes (10): GPATCH2 RGS7BP POLI CDK14 GIPC2 RSRC1 FBN2 CLCN6 PAX8 MAP4
Column: cm9-137-457-s001.pdf-61-Unnamed_3

Genes (10): ZFPM2 EBF2 HRCT1 SEMA4A C20orf203 STXBP5 JMY SPTSSB PPP2R2D KDM5A
Column: cm9-137-457-s001.pdf-71-Unnamed_3

Genes (11): FOXO3 CHD3 TENT5A DPEP1 SLC7A1 USP36 HIVEP2 SFI1 PCNX1 NFKBIA GLIS3
Column: cm9-137-457-s001.pdf-74-Unnamed_3

Genes (10): ATP10A C12orf75 FEZF2 EIF2AK4 QTGAL SGIP1 SVEP1 WHRN WNT2B PKHD1
Column: cm9-137-457-s001.pdf-79-Unnamed_3

Genes (11): KDM4B IRAG1 SYNPO2L NPNT KANK1 TPM2 NPW MIX23 CACNB2 DNM3 UBASH3B
Column: cm9-137-457-s001.pdf-94-2

Genes (7): ZFP36L1 HIVEP3 MDM4 PHIP NSD3 NRCAM NFATC4
Column: cm9-137-457-s001.pdf-109-Unnamed_0

Genes (10): PPP4R3B ADRB1 PREX1 ACVR1C XPO1 AGT GMDS MCPH1 PKHD1 ZFP57
Column: cm9-137-457-s001.pdf-114-Unnamed_3

Genes (12): POLR1A ZNF438 IGFBP3 PHLDB2 ZFPM2 YES1 RHBDL3 ANKH ASB10 SNTB2 INO80 GRIFIN
Column: cm9-137-457-s001.pdf-117-Unnamed_3

Genes (11): JMJD1C THSD4 GRK1 BCAS3 WNT3 DACH1 CYP11B2 FHL5 SLCO3A1 ATXN7 SEMA3C
Column: cm9-137-457-s001.pdf-120-Unnamed_3

Genes (6): PDP2 PTGDR RAPGEF5 STK25 SNX6 ACE
Column: cm9-137-457-s001.pdf-123-LEF1

Genes (9): DENND2A SPTSSB MLF1 ZKSCAN1 SH3TC2 PKN2 TRMT11 COX14 DCDC1
Column: cm9-137-457-s001.pdf-142-Unnamed_3

Genes (12): ADCY9 ISX DCP2 PPP2R2D PCDH18 NAV1 DPEP1 BLOC1S5 EBF2 ESR1 MRAS SLC7A1
Column: cm9-137-457-s001.pdf-145-8

Paper: PMC10876227
